Paper: PMC12361035
Source: Rummagene, which extracts columns of genes from supplementary tables. Genes are given as human symbols even where the study used another organism, and not in the table's order.

Column: 12672_2025_3314_MOESM1_ESM.xlsx-Sheet1-Table_S1_The_121_prognostic_genes_identified_through_univariable_Cox_analysis
Genes (121): ADPGK, PFKFB4, GPI, COL5A1, NUP54, NSDHL, DSC2, PGM2L1, PRKAA2, ADH6, GYS1, PLOD2, CDK1, SIK2, HK1, GAPDH, P4HA2, SLC16A3, PMM2, NT5E, TGFBI, NUP98, BIK, PRKAA1, CHST6, TPBG, DHTKD1, TFF3, NUP153, B3GAT1, TPI1, PGM2, CYB5A, PKP2, ALDH1B1, B3GALT6, PRKACA, STMN1, COPB2, EXT1, IDUA, ENO1, MLX, HMMR, ACSS1, PSEN1, NUP93, IGFBP3, SPAG4, NUP188, CHST4, EGLN3, PAXIP1, KIF20A, P4HA1, ALDOA, ENO2, GALE, CD44, APP, ISG20, ANGPTL4, DDIT4, FUT8, TALDO1, CHPF2, HKDC1, PLOD1, GALT, FOXK2, MXI1, ALDH3A2, PKM, CITED2, SRD5A3, NUP88, LDHAL6B, HAX1, SEC13, SLC37A4, HK2, EXT2, ALDH9A1, IL13RA1, COG2, LHPP, ALDOC, PFKP, PSMC4, SDHC, PGAM1, FAM162A, GAL3ST1, PGK1, CHPF, PDK3, GPR87, PPP2R5D, PGM1, NASP, LDHA, B3GNT3, STAT3, VCAN, MLXIPL, MYC, GOT1, PFKL, PAM, ALG1, EFNA3, PYGB, SDC2, VEGFA, ALDH3B1, NUP107, ZBTB20, SAP30, CENPA, NUP35, NUP37

Column: 12672_2025_3314_MOESM2_ESM.xlsx-C1-C2-DEGmtx-Table_S2_DEGs_between_C1_and_C2
Genes (1038): CXCL5, TMEM156, PRG4, CAPN8, SULT2A1, DSG1, ACADSB, TMPRSS4, CDCP1, SLC7A11, FGF13, LEAP2, SLC6A4, CNR2, PAQR9, HGFAC, CA9, CYP3A4, KREMEN2, SPAG4, GPR88, CALB2, SLC39A5, TNC, C5orf46, TFF1, LDHA, SERPINA5, BARX1, PHLDA2, CLVS1, MMP13, CLU, ASPHD2, TTPA, TGM3, AHSG, CALCA, LEP, APCS, AKR1C1, AZGP1, IGFL2, GUCA2A, ITIH1, VSTM2L, CA12, CCL24, FOXL1, TSPAN6, LAMC2, ASGR1, TNNT1, C9, ADH1B, SFRP5, GDPD2, CEACAM5, MUC3A, PRLR, NFE2, TMEM169, CLEC4F, HSPA6, ADH6, SPOCK1, ITIH2, ABCG5, A1BG, CCL21, AQP7, GPC3, GJB2, RNF183, AP1S3, BIRC7, B3GALT1, ANLN, SCARA5, NAT8, HLF, AGXT, MUC5B, NDNF, REEP6, CRIP3, CELSR3, CEACAM6, ADAMTS16, CGB8, KRT6C, KRT6B, S100A5, CST6, DUOX2, HSD17B2, SLCO4C1, ENTHD1, KCTD14, BHLHE22, IL31RA, PHGR1, STX1A, ORM2, KLK5, CD40LG, EPHX2, ALDH4A1, BEX2, CXCL3, GALNT7, DCDC2, ACSL6, ULBP2, COL11A1, SLC5A8, BTNL3, MMRN1, B3GNT6, CD109, PTPRT, DSG3, SHBG, LY75-CD302, SLC28A1, FREM1, PTGES, AMPD1, BARX2, C2orf72, RHOF, ACADL, SLC16A12, GJA5, FHAD1, CD1C, AJAP1, C10orf90, ATOH8, PAK5, ITGB6, CXCL12, CFAP47, PAH, GALNT14, G6PC1, GATM, LPA, PTK6, PLAC1, COLEC11, PLAU, UGT8, KLK7, SPRR1B, SYT8, RNF223, WNK2, ANK1, KRT32, PDE4C, MS4A1, RDH12, HUNK, ANXA1, SLC2A2, LIPC, SFN, SPINK5, MUC1, CCL8, PROM2, MPV17L, SCGN, ITGAD, TACSTD2, ODAPH, SCD5, LINGO1, PADI1, BBOX1, ADRA1A, TMEM158, SERPINA4, SACK1E, TAFA4, ADH1A, CT45A2, GJB6, COLEC12, CDC20B, MPC2, CYP24A1, FAM171A1, DDI1, CDH6, LAMA3, FTCD, CGB2, CDKL4, STRIP2, SLC19A3, SHISAL2A, CD55, MGAT3, PLD5, RNF39, FLT3, C19orf33, AKR1D1, DNAH14, CYP2E1, ALDOA, ASGR2, MPPED1, CHRM2, KLK10, BCO2, CRP, DIPK1B, VTN, AFM, APOC2, RORB, GPM6A, APOC4, IVL, STAC, CES5A, SERPINA7, ADGRL3, MISP, SLC2A3, LRRC36, LHFPL3, KCNB1, RETN, GLYAT, FMO1, AOC1, RANBP3L, RFLNA, CHRNA5, BHLHE40, CIDEC, FUT2, APCDD1, RERGL, APOA5, FLRT2, VPREB3, AMN, SCN4A, BCL2A1, ABCA13, HK3, ABCC6, SERPINB5, LAMC3, GNG7, PDPN, CFHR2, CHL1, DSEL, DACT2, KLK8, HRH1, CLIC3, C4B, NMU, MBOAT4, SLC22A9, PON1, FGF21, HHLA2, RASL11B, SERPIND1, ABCA12, CR2, PDLIM4, TM4SF4, KCNE1, DHRS9, AGXT2, ALKAL2, SMCO2, BICC1, TMPRSS6, ACP7, GNMT, CPN1, RGN, TREM1, RAMP3, CP, ANKRD37, PSCA, SLC43A1, PHYHIPL, SYT14, PSAPL1, ZBTB16, SELP, HMGA2, KLF15, LILRA4, BAAT, AHNAK2, ALDOB, HTR1D, OGN, KNG1, TP63, SEMA7A, UROC1, ANGPTL1, F7, SBSN, ANXA8, TH, DUOXA2, C5, ATP6V0D2, ITPKA, CELSR1, RUNDC3B, UCN2, PRSS3, JPT1, SERPINF1, ONECUT1, CES1, HOMER2, PRSS1, FMO3, ANXA8L1, ROS1, ST6GALNAC1, NTF4, ENKUR, SEMA4B, LOXL2, ERN2, TF, GALNT5, VTCN1, F10, MYRIP, HMGCS2, PKIB, UGT2B4, KCNK17, VILL, GPR35, AGR2, BLK, KCNN4, APOM, ZNF536, EGF, PPBP, A1CF, APOB, CD44, TRIM7, SPRR3, PLIN5, SLC27A2, CST1, SLC7A5, CTAGE6, SACK1A, ACSM2B, SOWAHA, GFRA1, WNT10A, EDN1, CLCA2, TUBB3, ZG16, ART4, FGG, ONECUT3, GNA15, EFHC2, CST4, FER1L6, PMAIP1, INPP4B, LY75, CLEC5A, PRR18, SMCO3, IGFBPL1, RAET1G, RIN1, BCHE, SNAP25, MYEOV, NR0B2, PTPRD, WDR72, APOL1, PIPOX, CLCA4, TP53INP1, FCN3, CYP4F2, ADCY5, SLAMF9, HK2, IFNE, SMLR1, MTARC2, CASP5, SLC37A4, FGFBP1, SPRED3, TNNC2, FREM2, TCL1A, ACSM5, ANGPTL4, CTSE, KCND3, NOG, ANKRD55, APOA1, CRYAB, SEMA3A, TINAG, SLC6A1, GLYATL1, COL17A1, CCL19, CYSRT1, TTYH1, SPTSSB, GRIN2A, S100A8, TMT1A, ABCG8, RGS5, SERPINB3, KLK6, SLC22A7, LIPH, CYP2B6, LRRC7, HTR1B, FXYD2, AGTR1, MMEL1, SLC4A4, APOF, ADRA2C, ACOT12, SLC23A1, PLA2G4D, PNCK, HSD17B13, MLXIPL, GRAMD2A, FABP1, NTMT2, SLC6A20, CYS1, PROX1, CCDC152, FOSL1, ADGRB3, SLC22A10, SERPINA6, FBLN1, PFKFB4, PKP3, SERPINA10, TNNI2, PFKP, RHBDL2, SLC22A25, KLKB1, SLC17A2, HCAR1, DQX1, APLN, A2ML1, SDR16C5, GALNT12, DEFB132, FCRLA, PDZK1, GJB5, GOT1, APOC3, PPP1R14D, PDGFD, MUC17, LIN7A, AGR3, KIF1A, ACTN2, CD300E, MUC4, APCDD1L, RGS7BP, ENO2, ANKS1B, VDR, SCN7A, ETNK2, HPR, CHST9, HJV, MYBPC1, ATP1A2, HOXD10, ITGA2, PRODH2, PLAAT2, TM4SF19, TBL1Y, INHBE, SPOCK3, PAX5, RTP3, PKLR, BMP5, PLEKHS1, SAA4, CGB7, ATP2B2, PDK1, ZIC2, SNORC, DNAJB13, LRP8, PNPLA1, GAS2, EPYC, IL1B, SLC9A2, DIO2, NR1H4, EBF3, C11orf86, PPP1R1A, CLEC17A, GPRC5A, SFTA2, AOX1, PDE7B, OGDHL, CA5A, TUBAL3, PRR15, TGM5, SEC14L4, SCTR, OSM, SPINK1, CFTR, SHISA9, CHST6, CYP7B1, SNCG, CHST13, COL14A1, SPOCD1, TRIM50, SALL1, KRT15, FGF23, CPB2, SLC38A5, ORM1, MUC16, DNMT3L, ALB, RTBDN, FXYD3, CTTNBP2, COXFA4L3, GYS2, GALNT16, PAX9, RELN, TNS4, FGFR3, KCNJ11, OR5V1, SLC35F2, HABP2, ENAM, ASPA, PLOD2, C6, PLG, SEMA6D, COL7A1, F3, INHBC, IL1A, XIRP1, FRMPD1, GFRA2, C8B, OLR1, SIX1, ARHGEF26, P2RY2, PROC, ERICH5, GPR87, SLC6A11, SLC5A9, CCL16, NYAP2, C8A, NBL1, SERPINF2, UPK3A, RHOU, ICAM5, ENHO, SULT1C4, TAT, MMP3, FGL1, STYK1, OTOG, CRHBP, RP1, VSIG1, SERPINC1, KCNA7, SEC14L6, SLC11A1, VWDE, GAMT, A4GNT, MPPED2, ADAM8, GPR84, AS3MT, SLN, UBD, PPFIA4, MGAT4C, DAO, HPD, IL4I1, SLC10A1, SHISA3, ACHE, KRT6A, TMEM150C, EGLN3, PKP1, VAV3, MT3, AIF1L, MSLN, KRT4, HCAR2, L1CAM, BCL2, FCRL1, UNC5CL, IFI27, AREG, SLC16A3, FPR2, PTPRN, SALL2, DRP2, VGF, NIPAL4, PLCXD3, PLAUR, RIDA, TGM2, DNASE1L3, ADGRF1, GPLD1, KCNK1, UPK1B, TLCD4, EPHA2, HPX, SLCO1B1, SLCO4A1, SLC8A2, NDRG1, GJB1, SELENOP, GJB3, HP, CRABP2, C8orf74, HOGA1, SERPINB7, MARCO, SERPINB4, XPNPEP2, SPDEF, CLMB, KRT13, RAB42, OCA2, NEURL1, DPP10, HCAR3, CYP4A11, NRAP, BCL2L14, MMP10, SYNGR1, TRIM29, S100A2, GREM1, AKR1C4, COX6B2, FGB, GAD2, SLC6A14, SEMA6A, RAET1L, TDO2, PRKCG, APOA2, GLDC, SLC30A2, PTGS2, KIF6, GCNT4, WFDC2, GAL, SULT1A2, MST1R, BCL2L15, SV2B, TNFRSF6B, CFHR1, TMEM92, ADM, EMCN, S100A9, PKHD1, ITIH5, AQP2, SLC22A1, SLC2A1, AGT, GC, BCAS1, ERO1A, CARD14, CACNA1A, NWD1, CLEC10A, CEACAM3, GRID1, TRIM54, LEMD1, OR12D2, FGF12, C7, S100A1, QPRT, CYP2S1, CLTRN, MMP8, PCOLCE2, PALM3, FRMD5, UPK2, SERPING1, SLC25A47, GJB4, WFDC3, ALPP, GRIN3B, AQP1, FETUB, CREB3L1, CYP3A43, GDF7, LBP, OSCAR, WNT5B, FGFR2, DHDH, NR5A2, ZNF488, CXCL17, CREG2, TFR2, CDH3, PDZRN4, HES2, SORBS2, KLB, MASP1, MMP1, OLFM4, CRYM, OVOL1, MBL2, NMUR2, CD1E, AFF3, EFNA5, SOCS2, IL20RB, CCL14, F9, SERPINB2, HNF1B, DPT, PLGLB2, CYP27C1, HGD, DMBT1, CLEC3B, PID1, ISX, ITGA3, RAB3C, PLPPR1, CLSTN2, DMBX1, FYB2, S100A4, CYP1A2, ABCA8, FXYD1, PTPRR, LANCL3, SLC6A19, SLC2A5, TRIM31, HRG, CKMT1A, INSL4, MUCL3, SCEL, CDO1, GMNN, AMDHD1, SLC17A4, FGFR4, PTGFR, CNTNAP2, NUP62CL, C12orf56, IL36B, FCER1A, BHMT, ACSM2A, SLC17A3, HPN, CYP2C9, ATP1B2, GHR, F11, PPP1R1B, MST1, SLC44A4, C1QTNF12, KCNH3, CCL13, ADH4, MASP2, CUX2, VEPH1, TCN1, LDB3, CHRDL1, WNT7A, SOX21, TMEM40, SRCIN1, C4BPA, FAM149A, UGT2B15, FRZB, IGFL1, ALDOC, OIT3, KRT5, PKM, TSPAN7, ACMSD, GRM8, CATSPER1, CYP3A5, CKMT1B, SLC22A14, PLEK2, C8G, ITGB4, RBP4, REG4, IGSF23, DDIT4, G0S2, SLC17A1, DMGDH, ACKR1, SLC30A10, OTC, IGFALS, CYP4A22, LECT2, DIO1, MIA, BIK, ARG1, PPARGC1A, SLC13A2, PITX1, ALDH8A1, AMIGO2, TNFSF9, KLK1, CTNND2, MUC5AC, ADGRF4, FBLN5, LAMB3, DEFB1, AQP4, FMO5, CERS4, CCDC158, ANXA13, CYP2A6, PNMA3, ANGPTL8, TSPAN1, HHEX, HMGCLL1, PTH2R, AKAP7, MALL, DSCAML1, EFNB1, KRT14, APLNR, FMO4, KRT17, ANXA9, RIPOR3, PCDH19, AMBP, NRSN1, CYP3A7, ADCY10, HAO2, PROZ, SPRR1A, CFAP90, NGFR, SAPCD2, MUC12, GCNT3, PRSS12, SERPINA11, CCL7, PANK1, FGF5, PCDH7, PGLYRP2, IGF2BP3, CYP2C8, MS4A8, ELOVL2, AUNIP, GPR78, F13B, CGB5, MNMIP1, CPN2, ATG9B, COLEC10, KRT19, MMP28, HSD11B1, VSIG2, DPYS, DCANP1, VWA3B, MCEMP1, PTH1R, KRT16, SLC38A11, TTR, ADTRP, ANGPTL3, TGFBR3, SLC13A1, CYP8B1, HBEGF, THSD7B, P4HA1, FIBCD1, FGA, C3, HAAO, TFF2, MAT1A, BHMT2, ALDH1L1, SLC16A11, S100A3, FABP7, MAGEB17, MAP2, S100A10, TMEM72, PI3, S100P, EDNRB, CSPP1, UGT2B10, LONRF2, RTN4RL1, ADCYAP1, LY6D, F2, IL1RN, SRMS, APOH, ANKRD22, EREG, PRB1, CLCN1
